Paper: PMC10264280
Source: Rummagene, which extracts columns of genes from supplementary tables. Genes are given as human symbols even where the study used another organism, and not in the table's order.

Column: 262_2023_Article_3400.nxml--Cytokine; 262_2023_3400_MOESM1_ESM.pdf-2-Unnamed_0
Caption: multiplex immunoassays. Median cytokine levels based on fluorescence intensity are provided in Supplementary Table **3**  Comparison of cytokine levels for DCV + α-GalCer versus DCV arms in Stage IIL-4IL-6IL-10IL-12p70TNFIFN-γMCP-1MIP-1αMIP-1βRANTESIP-10
Genes (7): CCL2, CCL5, CXCL10, IL10, IL4, IL6, TNF
